Source: Rummagene, which extracts columns of genes from supplementary tables. Genes are given as human symbols even where the study used another organism, and not in the table's order.

Genes (13): APOC1, ATXN10, CD44, DHRS7B, EVI2A, IRF7, ITGA6, MYLK, OXCT1, PEX7, SEC24A, TRANK1, VMP1
Column: bcr2108.nxml--Gene_symbol
Caption: cells and tumors lacking such cells. The top 20 genes are displayed in Table **5**  Top 20 genes differing between tumor with and without the presence of CD44+/CD24- tumor cellsMIATCD44PEX7PRKXP1TMEM49APOC1MYLKATXN10SEC24AITGA6EVI2AIRF7OXCT1Unavailable dataDHRS7BLBA1

Paper: PMC2481503
